Source: Rummagene, which extracts columns of genes from supplementary tables. Genes are given as human symbols even where the study used another organism, and not in the table's order.

Genes (12): TBC1D2, IPPK, FMNL2, DLC1, SYCP1, CCDC180, PTCH1, COL15A1, RNGTT, ZNF782, TTC21B, NCBP1
Column: 41431_2022_1059_MOESM1_ESM.docx-1-Gene
Caption: variants located on regions identified by linkage analysis with suggestive statistical significance (LOD ≥ **1**)  Supplementary Note

Genes (11): IPPK, TBC1D2, PTCH1, DLC1, NCBP1, ZNF782, FMNL2, SYCP1, COL15A1, TTC21B, CCDC180
Column: 41431_2022_1059_MOESM1_ESM.docx-2-Gene
Caption: variants located on regions identified by linkage analysis with suggestive statistical significance (LOD ≥ **1**)  Supplementary Note

Genes (6): CCDC180, SYCP1, NCBP1, TBC1D2, FMNL2, ZNF782
Column: 41431_2022_1059_MOESM1_ESM.docx-3-Gene; 41431_2022_Article_1059.nxml--Gene; 41431_2022_1059_MOESM4_ESM.xlsx-Sheet1-Supplementary_Table_7_Variant-level_association_statistics_with_IA_in_the_UK_Biobank_of_rare_variants_predicted_to_have_a_high_functional_impact
Caption: variants located on regions identified by linkage analysis with suggestive statistical significance (LOD ≥ **1**)  Supplementary Note

Paper: PMC9259640
